Paper: PMC9464664
Source: Rummagene, which extracts columns of genes from supplementary tables. Genes are given as human symbols even where the study used another organism, and not in the table's order.

Column: v1.xml-Table_3-Gene
Genes (12): ABCA4 ADAM9 ALMS1 ARHGEF18 CEP290 EYS GRM6 IFT172 LAMA1 RP1L1 TMEM126A WFS1
